Source: Rummagene, which extracts columns of genes from supplementary tables. Genes are given as human symbols even where the study used another organism, and not in the table's order.

Genes (990): AASDH ABCB11 ABCC5 ABCD2 ABCG5 ABHD6 ABTB2 ACAT1 ACLY ACO1 ACOT2 ACSL4 ACSM3 ACSS2 ACTB ACTN1 ACY1 ACY3 ADAM23 ADCK5 ADCY9 ADD3 ADGRA3 ADGRL2 ADGRL3 ADK ADORA1 AFMID AGMAT AGMO AGTR1 AGXT AHCTF1 AHSA1 AK2 AK3 AK4 AKT2 ALCAM ALDH2 ALDH7A1 ALDH9A1 AMACR AMD1 ANAPC4 ANAPC5 ANGPTL2 ANK3 ANKHD1-EIF4EBP3 ANKRD12 ANKRD17 ANKZF1 ANXA7 AP1B1 AP1G1 AP1M1 AP3M1 AP3S2 API5 APPL1 AQP1 AQP8 AQP9 ARCN1 ARFIP1 ARGLU1 ARHGAP21 ARHGAP24 ARHGAP29 ARHGEF18 ARHGEF26 ARIH2 ARL2BP ARL4A ARRDC3 ARSA ARSG ASAP2 ASB13 ASL ASPHD2 ATF2 ATF5 ATG101 ATG16L1 ATL1 ATL2 ATP11C ATP6AP2 ATP6V0B ATP6V1B2 ATP6V1C1 ATP6V1D ATP6V1E1 AUH AUTS2 AZIN1 BANF1 BBX BCAR3 BDH1 BFAR BHLHE40 BLCAP BLTP1 BMAL1 BMP2 BMP6 BMPR1A BNIP3 BNIP3L BRD8 BRI3 BRWD1 BTG1 BUB3 C11orf24 C21orf91 C6orf89 C9orf152 CA14 CA3 CADPS CALCOCO1 CALR CAMK1D CAMK2D CANX CAPN2 CAPRIN1 CASP6 CAST CBS CBX5 CCBE1 CCDC12 CCDC171 CCN2 CCNF CCNG2 CCNI CCNY CCT3 CCT7 CD164 CD2AP CD47 CDA CDC42EP4 CDH1 CDH2 CDK17 CDK2 CDKL4 CDKN1A CEBPD CELSR1 CENPU CERT1 CGRRF1 CHCHD7 CHKA CHKB CHMP2A CHN1 CHN2 CHORDC1 CIART CIRBP CISD2 CKAP4 CKS2 CLDN1 CLDN2 CLOCK CLPX CLTA CMTM8 CNOT7 CNP COA6 COL1A2 COL27A1 COL4A1 COL4A2 COLGALT1 COPS3 COQ10B COQ8A CORO7-PAM16 CPPED1 CPSF6 CPT1A CRCP CREB5 CRELD2 CREM CRIM1 CRIP2 CROCC CROT CRY1 CRY2 CRYZL1 CSNK1G3 CSNK2A1 CTPS2 CTR9 CUL1 CUL2 CUL3 CUL5 CWC25 CXADR CYB5B CYCS CYP2A13 CYP2S1 CYP51A1 CYTH1 DALRD3 DAPK1 DAZAP2 DBI DBP DCAF6 DCLRE1A DCUN1D4 DDAH1 DDC DDHD1 DDIT4L DDO DDX17 DDX46 DDX6 DENND5B DENR DESI2 DGAT2 DHFR DHRS3 DHX36 DHX9 DLG1 DLG2 DLGAP4 DMD DNAJA4 DNAJB6 DNAJC10 DNM1L DNMT3B DOCK4 DOLPP1 DRC3 DTNBP1 DTX4 DUSP16 DYNLL1 DYRK2 E2F8 EBP ECI2 EDEM1 EDF1 EFHD2 EIF1AX EIF2B3 EIF3E EIF4A1 EIF4EBP2 EIF5 ELAVL1 ELMO3 ELOVL1 ELOVL3 ELOVL5 ELOVL6 ELP4 ENHO ENO1 ENPP2 ENPP3 EPS8L2 ERG ETF1 ETHE1 ETNK2 ETV1 ETV5 EVA1A EXOC4 FAM107A FAM13A FAM20A FAM76A FAM91A1 FAU FBXO21 FBXO3 FBXO34 FBXO6 FBXO9 FCHO1 FDPS FDX1 FERMT2 FGF1 FGFR2 FGFRL1 FGG FHIP2A FHIT FKBP1A FKBP4 FKBP5 FLCN FLOT1 FMO1 FMO2 FMO5 FN1 FOXP1 FPGS FUS FXR1 FYN G6PD GABARAPL1 GABBR1 GABRB3 GALNT10 GALT GATAD1 GATM GCAT GCH1 GCLC GCNT2 GDA GDE1 GDI2 GFER GIGYF2 GIT2 GLDC GLO1 GLUL GMNN GMPPB GNAI1 GNAZ GNE GNG12 GOLGA2 GPCPD1 GPD1L GPR146 GPR155 GPR68 GRAMD2B GRB14 GREM2 GRK5 GSS GSTA3 GSTM4 GSTT2B GTF2A2 GTPBP2 GYS2 H1-2 H2BC12 H2BC15 HACD1 HACL1 HAGH HDAC11 HERC2 HERC3 HES6 HFE HIGD1C HIP1 HLF HMGCS2 HNMT HNRNPC HNRNPD HNRNPDL HNRNPK HOMER2 HP1BP3 HPS1 HS3ST4 HSD3B7 HSP90AA1 HSPA13 HSPA4 HSPA4L HSPA5 HSPA8 HSPB1 HSPE1 HSPH1 HYCC2 HYOU1 IBTK ID2 IER5 IFITM1 IFNAR2 IFRD1 IGF1 IGSF9 IL1RAP INCA1 INSIG2 IP6K2 IPO5 IPO7 IQGAP2 IQSEC1 IRF6 IRS1 ITGA8 ITGB1 ITPRID2 ITSN1 IVNS1ABP IWS1 JADE1 JAK2 JAM2 KAT2B KATNB1 KCNIP4 KCNK5 KCTD1 KCTD3 KIF1B KIF5B KITLG KLF15 KLF9 KLHDC2 KLHDC3 KRAS KTN1 KYNU L2HGDH LAPTM4B LASP1 LEO1 LEPROT LEPROTL1 LGALS9 LGALSL LHPP LIMA1 LIMD2 LIMS1 LIN7C LIPA LITAF LMAN2L LMO7 LOC728392 LONP2 LONRF1 LONRF3 LOXL1 LPCAT3 LPGAT1 LPIN1 LPIN2 LPL LRIG1 LRRC8D LSM6 LSS MACO1 MAD2L2 MAFB MAGI1 MANF MAP2K3 MAP3K7 MAP7 MARCKS MCM4 MCM7 MCPH1 MCTP2 MCU MED1 MED14 MEF2A MEMO1 METAP2 MFSD1 MGAT5 MGRN1 MIMS1 MINAR1 MKKS MKNK2 MLLT10 MMAA MMD MOCOS MOCS2 MORC3 MORF4L1 MPDZ MPZL1 MRAP MREG MRPL15 MRPL20 MRPS21 MRPS23 MRPS25 MSI2 MTAP MTHFD1L MTHFR MTOR MTPN MTREX MTSS1 MYCN MYDGF MYH10 MYO1B NAA15 NAA50 NAA60 NAB1 NAMPT NANP NAP1L1 NARF NAV2 NBEAL1 NDEL1 NDRG1 NDUFA12 NDUFAF6 NDUFB2 NEDD4L NEK7 NEMF NEU1 NFATC2 NFIB NFIL3 NFKBIA NHLRC2 NICN1 NIPSNAP1 NKIRAS1 NME1 NME6 NMRK1 NMT2 NOCT NONO NOP16 NOP53 NPAS2 NPC1 NR1D1 NR1D2 NR2F2 NR3C1 NREP NRG4 NSG1 NT5C2 NUCLEOLIN NUDC NUP62 ODC1 OGA OMA1 ORMDL3 OSGIN1 OXA1L P2RX4 P4HA2 PACSIN2 PAK4 PALMD PALS1 PAN3 PANK1 PANK3 PAPSS1 PARD3 PARP3 PBRM1 PBX1 PCBP2 PCBP4 PCMT1 PCSK4 PDCD4 PDE4B PDGFC PDGFRB PDHB PDIK1L PDK1 PDLIM1 PDPK1 PDXK PDZK1IP1 PER1 PER2 PER3 PEX16 PEX19 PEX26 PGAM5 PGD PGK1 PHF14 PHGDH PHKA2 PHLDB2 PID1 PIGK PIGL PIK3R1 PIM3 PLA2G12A PLA2G7 PLAT PLCE1 PLEKHA4 PLEKHA8 PLIN2 PLPP3 PLXNA2 PNKD PNP PNPLA7 PNRC1 POLE4 POLR2B POLR2H POLR3G POR PPA1 PPAT PPFIBP1 PPM1A PPM1B PPOX PPP1R11 PPP1R12A PPP1R1B PPP1R3B PPP1R3C PPP2R1B PPP2R5B PPP3CA PREX2 PRKAR1A PRKD3 PROSER2 PRPF19 PRPF31 PRXL2B PSEN2 PSMB10 PSMC2 PSMC4 PSMD11 PSMD4 PSMD7 PSMF1 PSPH PTBP2 PTER PTMS PTP4A1 PTP4A2 PTPRG PTPRK PTPRU PTTG1IP PXDC1 PXMP4 PYGL QDPR RAB11FIP5 RAB14 RAB32 RAI14 RANBP10 RANBP2 RAPGEF2 RASAL2 RASL11B RB1 RBBP7 RBBP8 RBFOX1 RBM25 RBM3 RBM33 RBM5 RBMS1 RBPJ RBPMS RCAN1 RCOR1 RCOR3 RDH11 RDX RELCH RELL1 REPS1 RFFL RFXANK RGCC RGS16 RIDA RIN2 RIOK2 RLIM RNASE4 RNASEH2B RNASEL RNASET2 RND3 RNF115 RNF138 RNF14 RNF141 RNF144A RNF145 RNF19B RNF4 ROR1 RORA RORB RORC RPL24 RPL27 RPN1 RPRD2 RPS2 RPS6 RRM2 RSRC1 RUFY3 RUNX1T1 RWDD3 S100A10 SAR1B SATB1 SATB2 SCARB1 SCARB2 SCFD1 SCO2 SCP2 SCYL3 SDC2 SDC3 SDF2L1 SEC62 SEH1L SELENOI SERBP1 SERP1 SERPINB9 SERPINE2 SERPINH1 SF3B1 SGMS1 SH3GLB1 SH3PXD2A SHMT1 SIGMAR1 SIN3B SIPA1L1 SKP1 SLC10A2 SLC11A2 SLC12A2 SLC16A1 SLC16A12 SLC25A15 SLC25A36 SLC25A5 SLC29A1 SLC30A10 SLC35A3 SLC35B3 SLC37A4 SLC39A8 SLC41A3 SLC44A1 SLC45A3 SLC4A4 SLC5A6 SLC66A1 SLC6A13 SLC71A2 SLC7A2 SLC8B1 SMAGP SMC6 SMNDC1 SNRNP200 SNRPN SNW1 SNX10 SORBS1 SORBS2 SOX4 SOX9 SPARC SPATA13 SPG21 SPHK2 SPON2 SPR SPRED1 SPRED2 SPSB1 SPSB3 SPTBN1 SRGAP2 SRM SRP54 SRPRB SRSF11 SSR4 ST13 ST3GAL1 ST3GAL5 ST6GAL1 STARD5 STAT5B STBD1 STIP1 STOM STOX2 STT3B STX4 STX7 SULF1 SUMO3 SYAP1 SYMPK SYNE1 SYT1 TAB2 TARDBP TARS1 TBC1D7 TBL1XR1 TCF4 TCF7L2 TCIM TECPR2 TEF TEX2 TFCP2L1 TFPI2 TGFBI TGFBR1 TGM2 THAP12 THOC3 THRAP3 THRSP TIMM44 TIMM8A TIMP3 TJP2 TLR4 TMCC1 TMCC2 TMED10 TMED5 TMEM135 TMEM14C TMEM214 TMEM218 TMEM33 TMEM37 TMEM50A TMEM51 TMPRSS2 TMT1A TMTC2 TMTC4 TMX2 TNFAIP2 TNPO1 TNS2 TNS3 TOMM20 TOR1AIP2 TPPP TPST1 TRAPPC8 TRIB3 TRIM2 TRIP4 TRPM7 TSC22D3 TSHZ2 TSPAN14 TSPAN17 TSPAN4 TTC23 TUBA4A TUBB TUT7 TXNDC5 TXNL4A UBA6 UBE2F UBE2G1 UBE3A UBE4A UBR3 UBTF UBXN1 UCHL1 UGCG UGP2 ULK2 UPP2 UQCC1 URI1 USF2 USP12 USP15 USP2 USP6NL UTP14A UVRAG UXS1 VAMP3 VASN VCAM1 VLDLR VPS13A VPS36 VPS37A VPS37C VPS4B WAC WDTC1 WEE1 WNT9A WRNIP1 WWC1 WWP1 XPO1 XPO5 YIPF5 YPEL2 YWHAZ ZBTB21 ZC3H12A ZC3HAV1 ZCCHC7 ZEB2 ZFAND3 ZFP36L1 ZFR ZKSCAN4 ZMYM5 ZNF326 ZNF385B ZNF451 ZNF467 ZNF496 ZNF597 ZNF623
Column: pbio.1001840.s010.xls-EvidenceFactorRankedFeatureSpac-Human_Symbol
Caption: characterization of these and other candidates, a more exhaustive candidate ranking is provided in **Table S2**  Excel file containing feature metrics for the top 1,000 genes as assessed by evidence factor ranks. The ranking of these gene obtained using the Gaussian and Flexible Naïve Bayes classifiers are also reported.(XLS)  Click here for additional data file

Paper: PMC3988006
